Source: Rummagene, which extracts columns of genes from supplementary tables. Genes are given as human symbols even where the study used another organism, and not in the table's order.

Genes (8): PRB1, F8, F3, F2, F7, ATR, F5, ATP5PF
Column: v1.xml-Table_2-Unnamed_0

Paper: PMC10557465
